Paper: PMC6080612
Source: Rummagene, which extracts columns of genes from supplementary tables. Genes are given as human symbols even where the study used another organism, and not in the table's order.

Column: fimmu-09-01717.nxml--Target_antigen
Caption: hematological malignancies focus on CD19. However, other targets have also been studied such as CD**2**  Information of ongoing clinical trials registered in clinicaltrials.govClinical trials of hematological malignanciesCD19CD20CD19 and CD20CD22CD19 and CD22CD30BCMACD123CD33Ig kROR1Clinical trial of solid tumorsEGFREGFRvIIIHER2MesothelinPSMACD70MUC1GD2CEAGPC3METPD-L1
Genes (15): CD19, CD22, CD274, CD33, CD70, EGFR, ERBB2, FOLH1, GPC3, IL3RA, MET, MUC1, ROR1, TNFRSF17, TNFRSF8
